Paper: PMC10611511
Source: Rummagene, which extracts columns of genes from supplementary tables. Genes are given as human symbols even where the study used another organism, and not in the table's order.

Column: fcimb-13-1269329.nxml--Differences
Genes (5): PTPRC TLR2 TLR3 CD274 TLR1

Column: fcimb-13-1269329.nxml--Molecular_Biomarkers
Genes (9): TLR1 TLR2 CD274 TLR3 IL2 IL6 PTPRC IL4 IL10
